Gene lists read by software from the paper's tables and supplementary files (Rummagene). Names were converted to human gene symbols, whatever the organism studied; row order is not kept.

Genes (17): ACTN1 CACNA1A CD44 CP DAGLA ELAVL2 GFAP GSN LGALS3 NCSTN PZP S100A9 SHOC2 STAT1 SYN2 TENM3 TJP1
Column: 12014_2024_Article_9485.nxml-Table_1-Proteinsa

Paper: PMC11089002
